Gene lists read by software from the paper's tables and supplementary files (Rummagene). Names were converted to human gene symbols, whatever the organism studied; row order is not kept.

Genes (5): TERT POLD1 NF1 ROS1 POLE
Column: CAS-116-1107.nxml-TABLE_2-Variable

Genes (19): CCND1 MTAP TERT CDK4 ROS1 MYC FGF3 NF1 NRAS KIT KMT2D BRAF MDM2 FGF4 LTK NOTCH3 CDKN2A RAD21 CDKN2B
Column: CAS-116-1107-s003.docx-0-Variable

Paper: PMC11967263
